Paper: PMC13753366
Gene lists read by software from the paper's tables and supplementary files (Rummagene). Names were converted to human gene symbols, whatever the organism studied; row order is not kept.

Column: mmc2.xlsx-201-long-string_interactions-node1; mmc2.xlsx-201-long-string_interactions-node2
Genes (200): ABL1, ABL2, ACP1, ADAM10, AFDN, AP2A1, AP2A2, AP2B1, AP2M1, AP2S1, APH1A, APH1B, APP, AQP1, AQP6, AQP7, AQP9, ARF3, ARHGEF15, ARHGEF4, ARHGEF7, ASCL2, AXIN2, BDNF, BFSP2, BLZF1, BMP10, BMP4, BMPER, BUB1B, CACNB4, CASK, CCND1, CD44, CD47, CDC42, CDH1, CDH2, CDK5, CDKN2B, CLTA, CLTB, CLTC, CLTCL1, CRK, CTNNB1, DLG4, DLL4, DNM1, DOCK9, DOK1, EDN3, EDNRA, EFNA1, EFNA2, EFNA3, EFNA4, EFNA5, EFNB1, EFNB2, EFNB3, EGF, EGFR, ELK4, EPHA1, EPHA10, EPHA2, EPHA3, EPHA4, EPHA5, EPHA6, EPHA7, EPHA8, EPHB1, EPHB2, EPHB3, EPHB4, EPHB6, EPO, ERBB2, FCGR2B, FCHO2, FGR, FLOT1, FN1, FOXL1, FYN, GFAP, GIPC1, GIT1, GLCE, GRB2, GRIN1, GRIN2A, GRIN2B, GRIP1, GRM5, GRM7, GSK3B, HMMR, HNF4A, ITGB1, ITSN1, ITSN2, JAG1, KALRN, KLK7, KLK8, KRAS, KRT20, L1CAM, LGR5, LRIG1, LRSAM1, MMP2, MMP9, MSH3, MSH6, MYC, MYL12A, NCAM1, NCK2, NCSTN, NES, NGEF, NLGN1, NOTCH1, NRG1, NTN1, NTRK1, OLFM4, PAK1, PAK2, PAK3, PARD3, PICK1, PITX2, PLA2G2A, PLXNA1, PLXNA3, PRNP, PROM1, PRSS12, PRTN3, PSEN1, PSEN2, PSENEN, PTEN, PTPN13, RABIF, RAC1, RASA1, RHOA, RNF186, ROBO1, ROBO2, RRAS, RSPO1, RYK, SAMD9, SAMD9L, SDC2, SDCBP, SEMA3A, SEMA3F, SH2D3C, SLIT1, SLIT2, SLIT3, SOX9, SPINK9, SPSB1, SPSB2, SPSB4, SRC, SSH2, STAT3, SYK, TCF7L2, TIAM1, TP53, UNC5B, UNC5C, VIRMA, VLDLR, WASL, WIPF3, WNT3, WNT3A, ZNF140, ZNF232, ZNF454, ZNF461, ZNF521, ZNF552, ZNF594, ZNF768, ZNF776, ZNF790, ZNF853

Column: mmc3.xlsx-RRA-Unnamed_0; mmc3.xlsx-RRA-Name
Genes (56): ABCE1, ANXA3, AXIN2, BACE2, CADPS, CD44, CDH3, CEP55, CFAP263, CLDN1, CXCL1, CYP39A1, DACH1, DLGAP5, DUOX2, DUOXA2, ECT2, ENC1, EPHB2, FERMT1, FOXQ1, GPCPD1, HOXB9, ITGA6, LGR5, LIPG, MET, MMP1, MMP10, MMP3, MTHFD1, NKD1, NQO1, OXGR1, PHLDA1, PLCB4, POC1B, PPA1, PSAT1, PUS7, QPCT, RAD54B, RNF43, SLC11A2, SLC12A2, SLC22A3, SLC28A3, SLC7A5, SLCO1B3, SORD, SOX9, TBX3, TCN1, TGFBI, TPX2, TRIM29
